Paper: PMC3760455
Source: Rummagene, which extracts columns of genes from supplementary tables. Genes are given as human symbols even where the study used another organism, and not in the table's order.

Column: tacg-6-063.nxml--Putative_gene_of_interest
Caption: a refined analysis a list of non-HLA candidate genes related to MS was presented (**Table 1**)  Non-HLA candidate genes found to be associated with multiple sclerosisMMEL1EVI5CD58RGS1KIF21BCBLBTMEM39AIL12AIL7RPTGER4OLIG3IL7IL2RAZMIZ1CD6TNFRSF1ACYP27B1MPHOSPH9CLEC16AIRF8STAT3TYK2CD40VCAM1No genePLEKMERTKSP140EOMESCD86IL12BBACH2THEMISMYBIL22RA2TAGAPZNF746MYCPVT1HHEXCLECL1ZFP36L1BATFGALCMALT1TNFSF14MPV17L2DKKL1CYP24A1MAPK1SCO2NFKB1CXCR5SOX8RPS6KB1TNFRSF6B
Genes (53): BACH2, BATF, CBLB, CD40, CD58, CD6, CD86, CLEC16A, CXCR5, CYP24A1, CYP27B1, DKKL1, EOMES, EVI5, GALC, HHEX, IL12A, IL12B, IL22RA2, IL2RA, IL7, IL7R, IRF8, KIF21B, MALT1, MAPK1, MERTK, MMEL1, MPHOSPH9, MPV17L2, MYB, MYC, NFKB1, OLIG3, PLEK, PTGER4, RGS1, RPS6KB1, SCO2, SOX8, SP140, STAT3, TAGAP, THEMIS, TMEM39A, TNFRSF1A, TNFRSF6B, TNFSF14, TYK2, VCAM1, ZFP36L1, ZMIZ1, ZNF746
